Paper: PMC10912310
Gene lists read by software from the paper's tables and supplementary files (Rummagene). Names were converted to human gene symbols, whatever the organism studied; row order is not kept.

Column: fimmu-15-1354479.nxml-Table_1-Gene
Genes (5): IRF4, HPRT1, ARG1, EGR2, GAPDH
